Paper: PMC9461181
Gene lists read by software from the paper's tables and supplementary files (Rummagene). Names were converted to human gene symbols, whatever the organism studied; row order is not kept.

Column: 40478_2022_1424_MOESM8_ESM.xlsx-Sheet1-Unnamed_1
Caption: in the available cell specific datasets, and those detected are shown in Additional file **8**  Additional file 8: Table S5. Comparison of candidate proteins to cell type transcriptomic and proteomic data. Each protein that was compared to downloaded datasets from the articles listed to determine which cell type they associated with. * indicates < 5% FDR significant association in enrichment analysis
Genes (6): SIRT2, ATP13A2, ATP5F1E, PYGL, MGST1, ACAT1

Column: 40478_2022_1424_MOESM9_ESM.xlsx-Supplementary_Table_5-Unnamed_0
Caption: Additional File 9: Table S6. Proteins with > 1.5 fold expression change within each region for early PD compared to controls. Protein ID is shown for each protein in the list. Red shading indicates upregulation and green shading indicates downregulation. Each region is highlighted to show the severity of pathology present in that region at Braak stage 3/4 with deepest severely affected > moderately affected > mildly affected > not affected
Genes (153): H2AC1, ANXA1, GSTM2, CEP104, VIM, HNRNPD, RAB6A, H1-0, CPNE9, DNAJC5, TINAGL1, MAOB, ATP6V1G2, ECH1, VAPA, STX1B, GDA, KRT9, CRYAB, DPYSL4, CYRIA, PRKCB, RPS3, SLC25A11, TPPP, PCP4, CSRP1, H2BC14, KRT23, CPNE6, COL1A1, CADM3, NCKAP1, ATP6V0C, ALDH9A1, MTUS2, TUBAL3, MAPRE3, ATP5MF, FGA, NME1, TPM3, CSTB, NIT2, TAGLN, VAT1, IDH3G, CALM1, H1-3, PRKCG, PPIAL4A, RAB3A, RPL12, APRT, GFAP, PSAP, GNAO1, COL4A1, CAMK2B, TPM4, HSPA1L, AKR1A1, ENO1, DDX17, CAMK2A, PGAM2, ANK2, PRXL2A, KRT1, SH3BGRL3, FKBP1A, H2BC3, C9, MAP4, PHB2, ACTC1, CAPZB, PFN2, GAD2, CISD1, HPCA, FBXO2, PPT1, CRYM, SNAP25, LMNB2, H2AC21, DPP6, PRDX1, SOD2, RAP1B, MAPK1, TIMP3, FTL, H2BC1, FGB, FABP5, SRSF1, NID1, MCAT, PSMA5, SFN, CLU, XRCC6, RGN, ACTA2, MAOA, GRHPR, PCSK1N, DPYSL3, AARS1, CYB5R3, KCTD12, KRT4, ACTR2, HSPB1, H3-3A, HPCAL4, SCAMP5, H4C1, RBM14, RAB11A, SNCA, SLC25A4, PTPRZ1, VAMP2, UBC, EPB41L1, LAMC1, CBR3, SEC22B, MIF, TXN, USP5, SYNPR, PLD1, GYG1, ALDH6A1, HNRNPH1, ATP1A4, MTPN, SCG2, TPM1, ARPC3, RAP2B, RAB1A, PKLR, RAB3C, FABP7, KRT14, COL4A2, ANXA5, MTHFD1

Column: 40478_2022_1424_MOESM9_ESM.xlsx-Supplementary_Table_5-Unnamed_1
Genes (286): HNRNPA1, NDUFB6, GNAL, STXBP1, RPL7, RAB4A, PGK1, ME1, CA8, CALR, PPP3CB, HAGH, NDUFS3, RPLP2, HNRNPR, HSPH1, ASB1, ADD3, CLTA, CKB, HP1BP3, MCTS1, CAMK2G, SLC25A6, RPL29, XRCC5, THY1, ATP1B2, CYC1, HNRNPA1L2, LMNA, ACTG1, RPS28, HSP90AA1, LDHAL6A, GOT1, NEUROD4, DDX39B, YWHAG, HSPA5, ADH5, KRT7, MAPRE2, GSTM3, GNAO1, PIN1, MATR3, GNB2, PRPS1, PDE10A, SEPTIN8, PPIF, MYADM, MOG, ATP2B4, FARSA, CFL2, ACOT9, PADI2, ACOT13, NDRG1, NTM, SRSF7, CADM4, PLAGL2, PACSIN1, TARDBP, UTP15, RPL30, RAB4B, PLLP, SFXN3, ENOPH1, HNRNPL, MAP2K2, PSMA2, BIN1, GNAZ, TAGLN3, NEFM, TPRG1L, SLC25A5, HSP90AB1, ALDH1A1, SIRT2, ACO2, SFXN1, GLRX, CAP1, TUBB2A, TUBA8, CBR1, MARCKS, MAP1LC3A, GLUL, ZZEF1, CCT4, TRAP1, IDH2, AK4, SLC4A4, FGG, ENO2, H1-10, DDX5, RAB10, SNCG, SEPTIN7, CAMK2D, OGDH, DLG4, HP, TIMM13, HNRNPK, CEND1, UBE2V1, MYH9, SEPTIN4, RAB8B, CALM1, HNRNPA3, UBA1, COX7A2L, YWHAZ, HDGFL3, CNP, LMNB2, MYL6B, SERPINA1, GNB1, SRP14, COX6C, PDHB, PPP3R1, SEPTIN6, EPDR1, PPP1CB, PRRT2, NDUFAB1, PDXK, LETM1, ITPR1, TUBB, SDR16C5, ACTR1A, CS, OLA1, TUBB6, SRSF3, HNRNPC, PIP4K2B, FGB, CCT6A, HNRNPA0, CPLX2, YWHAE, TUBA4A, SSBP1, HNRNPD, ACLY, GPM6B, SPTAN1, RAB3D, APOA1, ACAT2, GNB4, DCXR, CIRBP, DNM3, HBB, FASN, NEFL, TUBB1, YWHAQ, VDAC2, ATP2B3, MBP, GLS, MAP2, PSIP1, IGSF8, ACTB, SLC25A2, CNTN1, PNP, HSPD1, PRDX5, HNRNPH1, DLAT, ACTBL2, NAPA, GATD3, IDH3G, RPL24, SLC1A2, OGDHL, HNRNPA2B1, TUBB3, HSPA9, NDUFS1, PLP1, HAPLN2, H1-5, CAPZA2, H2BC3, NEFH, INA, FKBP2, TUBB4B, CA1, ACTR3, MAGEB17, SEPTIN9, SYT2, MAG, CRMP1, ATP2B2, MAPT, CLDN11, H2AZ2, PAFAH1B2, HNRNPM, DYNLRB2, FGA, SLC25A12, LIN7C, HNRNPDL, YWHAB, RAN, MECP2, FTH1, SSB, VCAN, ATP5MF, ATP12A, TUBB8, AK1, NDUFA8, ATP5F1A, AP2M1, VAMP3, ATP5F1B, HADHA, PEBP1, CALB2, APMAP, GSTM5, H2AC1, SLC44A1, MCAT, SYNJ1, TUBB4A, CCT7, FXYD7, PFKL, GTF2F2, PPA1, ENO1, NAPG, EPB41L3, NDUFB4, PVALB, ECI1, NPM1, HBA1, STIP1, PSAP, DNAJC6, SCCPDH, ATP1B1, NCAM2, PSD3, LGALSL, CKMT1A, RAB2B, MLXIPL, GNAT1, RPS8, CYCS, CFL1, PRDX2, PRPSAP2, RBMX, SLC25A22, ACTC1, NNT

Column: 40478_2022_1424_MOESM9_ESM.xlsx-Supplementary_Table_5-Unnamed_2
Genes (57): FTL, ACTA2, OGDH, PDHB, GPI, UCHL1, HP, DEFA1, IDH3G, FSCN1, TSFM, GIT1, ANXA2, GSN, PMP2, HNRNPH2, GNAI3, PFN2, HDGFL3, MAPK1, CBR1, SEPTIN7, PPIA, RAB1A, GFAP, EIF4A1, ATP6V1A, ARHGDIA, RPL30, RPSA, STX1B, EEF1A1, CFL1, HPCAL1, ACTN1, YWHAH, OTUB1, ACTBL2, MGST3, TUBA1B, RAB3B, FGA, PRDX5, ECHS1, PYGB, TUBA1C, FGG, FBXO2, IDH3A, NFASC, VCAM1, TUBB3, UBA52, COL1A1, COL1A2, RPS15, HNRNPK

Column: 40478_2022_1424_MOESM9_ESM.xlsx-Supplementary_Table_5-Unnamed_3
Genes (62): MARCKS, PPIAL4A, KRT34, CYCS, PRDX6, RPL18A, PPP2CA, RPS17, SYP, MECP2, RPS8, KRT82, RPL7, MOBP, RPS12, ATP1B1, AK5, KRT2, PPP3CA, RPL7A, KRT1, HNRNPH1, PGAM2, HSPD1, HBA1, GNA11, S100B, MYL12A, H2BC3, KRT10, HAPLN2, HNRNPDL, LRPPRC, GAP43, KRT75, VAMP3, POTEF, MDH1, GNAS, HBB, TUBB2B, HNRNPM, KRT31, KSR1, GOT1, GNG7, RAB30, TARDBP, BASP1, GLRX5, ARHGDIA, HNRNPR, HOMER1, RPS6, QDPR, APP, RPL18, KRT83, GAPDH, KRT33B, ATP1A1, H3-5

Column: 40478_2022_1424_MOESM9_ESM.xlsx-Supplementary_Table_5-Unnamed_4
Genes (67): HMGB1, SNRPD1, SNCA, APMAP, CFL1, PPIF, SLC25A4, TMT1A, H2AC1, RAB35, ACTBL2, VDAC3, PGAM1, GAD2, GSTP1, FBXO2, ORC5, IDH3G, FGA, MGST3, MCAT, IGSF8, TPPP, FKBP1A, VDAC1, HNRNPD, APEX1, SNCB, SRSF9, KRT7, ALDOC, H2AZ2, SERPINA1, RAB39B, SLC25A6, ORM1, PKM, CNTN1, RPS17, SPTAN1, TUBA8, FGG, ATP5MF, H3C15, GLUD1, NCKAP1, SEPTIN7, TPRG1L, TUBB3, LMNB2, OGDH, FGB, ATP1A1, STX1B, ME1, TLR2, SLC25A11, GNAL, ACO2, SPTBN1, FTL, ARHGDIA, HNRNPR, HAPLN2, SFPQ, PSD3, NUCLEOLIN

Column: 40478_2022_1424_MOESM9_ESM.xlsx-Supplementary_Table_5-Unnamed_5
Genes (92): SYNGR1, SH3BGRL3, ATP12A, OGDHL, RPS16, RPL24, PDCD6IP, AK3, DRC1, PFN2, ZZEF1, CEND1, HNRNPA1, MNS1, TUBB2B, HNRNPA3, PFKL, SLC4A4, HNRNPA2B1, MAGEB17, RPL11, GRHPR, ATG3, SLC44A1, CNP, RBMX, IDH3G, GNAI3, PRDX6, CIB3, NEGR1, UTP15, OGDH, EPDR1, PPP1CA, NONO, CAMK2G, TRAP1, RPS2, HNRNPDL, PDXK, FGG, RGN, RPL29, DUSP3, PEA15, ALDH6A1, RPL14, TXNRD2, PPP3CB, RPL19, DYNLRB2, APP, TFAM, GSTM3, DNM2, DDTL, PNP, SUCLA2, MT1E, CPNE9, ACTN1, TUBA1B, ALDH1A1, GNAS, POTEI, RPSA, RAN, RAB1A, PADI2, ASB1, HNRNPH2, POTEJ, RTCB, IDH3B, VAT1, HNRNPR, MBP, DLG4, GNG4, TUBB8, GNB3, POTEF, MYADM, RPS8, DDX17, DPP6, RPS25, MACROH2A2, COL1A1, SUMO2, PYGM

Column: 40478_2022_1424_MOESM9_ESM.xlsx-Supplementary_Table_5-Unnamed_6
Genes (70): GNAL, DBT, ARHGDIA, ATP2B3, SUCLA2, DNAJC5, TMEM242, TPI1, YWHAH, OTUB1, RAB30, YWHAE, PPP2R1A, HNRNPH1, OGDHL, SLC25A6, MT2A, AP2A1, PPP1CC, NDUFV2, LRPPRC, HNRNPK, LIMD2, PPIAL4A, PCSK1N, SH3GL3, KRT2, AP1B1, RBMX, EPB41L1, HP, IDH3G, FGA, GPI, MYL6B, NDUFS1, GAP43, PDHB, H3-5, GNAQ, TPPP, UCHL1, FBXO8, TSPAN7, OXCT1, FBXO2, CS, TUBB4B, DSTN, PPIA, TUBB2A, PGAM1, PACSIN1, CRMP1, SUCLG1, PDXK, DECR1, UBA52, ATP6V1C1, RPL18A, ATP5MF, KRT83, IDH2, TUBA8, YWHAB, STXBP1, STX1B, PRDX5, UBA1, RAB10

Column: 40478_2022_1424_MOESM9_ESM.xlsx-Supplementary_Table_5-Unnamed_7
Genes (91): RPLP1, RAN, S100B, GJA1, ANXA2, OGDH, VIM, PADI2, GSN, RPS12, PHGDH, IMMT, PPIAL4A, GNG7, HNRNPH2, TUBA4B, KRT33B, MARCKS, LGALS1, TSFM, CBR1, LAMB2, PTGDS, ANXA5, GFAP, RPS28, COL1A2, RPS17, RPL5, KRT75, S100A1, MECP2, ACTBL2, MOBP, ATP2B2, ATP5F1E, NAPB, RPS6, MAP4, FTL, NEFM, CSTB, PYGM, MBP, PSIP1, UBC, RDX, PRDX1, SRSF3, GNAS, MAPK1, SEPTIN5, ACTN2, PEA15, RPL30, KSR1, DBI, SUCLA2, RPL12, KRT10, POTEJ, GSTP1, POTEE, HNRNPA1, RPS3, MAP2K2, HBZ, AP2M1, SH3GL1, RNH1, ADH5, RPS15, NEFH, PLP1, IDH3A, RPL18, H2AZ2, CSRP1, ARPC5, ATP1A3, MAOB, LMNA, FABP5, H3-3A, COL1A1, GNAI3, PRDX6, RPLP2, COL4A1, HINT1, PMP2

Column: 40478_2022_1424_MOESM9_ESM.xlsx-Supplementary_Table_5-Unnamed_8
Genes (42): MGST3, MOBP, DBT, FBXO2, GNG2, VDAC2, VCAM1, HSPA12A, TUBB6, PEA15, DCTN2, TUBB3, SLC25A11, OGDH, IMMT, PHB2, KRT2, RAC1, PRDX5, ACTN1, RPS6, ATP5ME, LAMB2, HAPLN2, RAB10, FBXO8, OTUB1, ATP6V0C, KRT83, ATP6V1C1, SLC25A3, RAB30, MAP6, BMP7, APP, ARHGDIA, IDH3G, ATP6V1A, DLST, MAOA, POTEF, SLC25A6

Column: 40478_2022_1424_MOESM9_ESM.xlsx-Supplementary_Table_5-Unnamed_9
Genes (62): RAB3A, ACTN1, GSTM3, CYCS, RPLP1, UQCRB, PFKM, TUBA8, ATP5F1E, CA2, HNRNPM, PMP2, MAPK1, GNG7, SLC25A6, FABP5, MCAT, PRDX5, TUBA1B, GFAP, NDUFV2, OMG, GNA11, NDUFS5, MIF, YWHAZ, HAPLN2, CAMK2G, KRT75, GLOD5, NDUFS1, RPL18A, HNRNPDL, KRT77, VDAC3, PRDX2, RPS15, PYGB, H2BC3, TARDBP, NME2, ANXA2, RBM25, RPS12, TUBB8, ZC3H13, CBR1, VIM, SLC25A11, ACTBL2, PRDX6, ALDH9A1, PCP4, SLC25A4, ATP5MF, PPP3CA, UCHL1, COX5A, CSTB, CTNNB1, COL1A2, RAP1A

Column: 40478_2022_1424_MOESM9_ESM.xlsx-Supplementary_Table_5-Unnamed_10
Genes (57): TUBA1C, YWHAH, IDH3A, MGST3, DEFA1, ACTN1, AP2M1, MAPK1, ATP6V1C1, LRPPRC, PFN2, PGAM1, STXBP1, CDC42, PDHB, IDH3G, OGDH, ECHS1, OTUB1, SLC25A11, IDH2, RAB1A, NPM1, PACSIN1, PPP2R1A, S100A1, SYN2, GNB2, ATP5MF, OGDHL, UCHL1, FBXO2, DSTN, SUCLG1, H3-5, SEPTIN5, COL1A1, ARHGDIA, ATP2B2, ATP2B3, FGB, VCAM1, GNAQ, TUBB8, PRKAR2B, HP, ANXA5, RAB12, VAMP3, PRDX5, RAB10, MAP2K2, OXCT1, FGG, GNAS, UBA1, PEA15

Column: 40478_2022_1424_MOESM9_ESM.xlsx-Supplementary_Table_5-Unnamed_11
Genes (59): MOBP, GFAP, NAPB, TUBB4B, VIM, NDUFS5, HBB, KRT34, RPSA, TUBB2B, ACTBL2, RPS28, COL1A2, POTEJ, DBT, COL4A2, KRT10, RPS3, UTP15, PPIAL4A, CYCS, RPLP2, ATP1A1, RPL7, MOG, KRT82, RPS15, KRT83, KRT33B, TUBB2A, RACK1, HAPLN2, KRT75, PRDX6, RPL4, KSR1, SYP, HNRNPM, TUBA1B, GLOD5, PLP1, QDPR, RPL18, RAB3A, CNTN1, RPS8, KRT31, KRT2, RPS6, MDH1, RDX, PYGB, MBP, PPP3CA, PRDX1, RPS16, RPS12, RPS17, HBA1

Column: 40478_2022_1424_MOESM9_ESM.xlsx-Supplementary_Table_5-Unnamed_12
Genes (114): PKM, IDH3B, VDAC3, TMT1A, RGN, HNRNPA1L2, GNB1, PSD3, PVALB, CADPS, TPM1, COL1A1, COX7A2L, ACO2, RAP1A, HNRNPC, MAP2, MAP1LC3A, ATP5F1A, GLUD1, DEFA1, CYB5R3, CAMKV, PEBP1, EPDR1, PFN1, GNG4, TUBA1B, SLC25A4, IDH3G, KRT14, RPL22, TUBB6, TINAGL1, LGALSL, SLC25A6, ENO2, DBN1, PPIF, NAPB, PPT1, MACROH2A1, SLC32A1, SNRPD1, ATP1B1, MDH1, H3-3A, S100A13, SLC4A4, KCNAB2, GNAI3, RPS5, H2BC3, GYG1, ATP6V1G2, TAGLN, GRHPR, ALDOC, MARCKS, PRDX2, HSPA8, SLC25A3, SRP9, CFL2, ARL8A, COXFA4, NEGR1, HSPA9, SLC25A11, BASP1, RPL30, XRCC6, NCKAP1, HNRNPR, SYT2, RAC2, HNRNPA3, RPL12, ORC5, MCAT, APEX1, MDH2, UBC, RPS17, NDUFB4, CIB3, HBA1, RTN3, MAP4, SUCLG1, SSBP1, PC, ACTBL2, TUBA4A, PGK1, ATP5F1B, TMPO, PHB1, PSAP, ARHGDIA, TRA2B, GSTM5, THY1, TUBB, SYN1, EBAG9, CS, ATP1A1, PPIB, GSTO1, FARSA, ENO1, LDHB, PRDX1

Column: 40478_2022_1424_MOESM9_ESM.xlsx-Supplementary_Table_5-Unnamed_13
Genes (90): NPM1, KRT7, RPS8, S100B, ILF3, RPL14, SFN, RPSA, SNU13, ELAVL3, HINT1, DPYSL4, FGA, ATG3, CLU, SRSF9, IDH3G, MAP2K1, NUCLEOLIN, NDRG3, TPPP, TIMP3, H2AC1, PPP3CB, HNRNPA0, H3-3A, GTF2F2, GNAL, WDR1, OMG, HNRNPL, PYGB, H2AC21, GJA1, SRSF7, XRCC6, FBXO2, HSPB1, SRSF1, RPS2, DDX17, KRT81, DLAT, RPL18, RTCB, SRSF3, PFKL, DDX1, IDH2, MBP, RNH1, MACROH2A2, ARF5, CIRBP, RPL24, TPRG1L, TUBB8, KRT4, PGAM4, ELAVL1, TXNRD2, HSPA5, VSNL1, HNRNPDL, MOG, POTEJ, RPL7, HNRNPUL2, VAMP3, HNRNPR, AP2M1, DDX5, ACTN1, MAP2K2, RPS6, NDUFA2, MT1E, ATP6V1A, MAPRE3, RBM14, CALB1, PDCD6IP, HNRNPK, NEMF, MTPN, SRP14, YWHAG, HADHA, TUBA1C, H2AZ2

Column: 40478_2022_1424_MOESM9_ESM.xlsx-Supplementary_Table_5-Unnamed_14
Genes (50): COL1A2, EPB41L1, PGAM2, MGST3, PEA15, PYGB, SLC25A6, COL1A1, NCDN, FBXO8, LSAMP, CLU, COL4A2, RPS6, RTN3, CLTB, GNAL, H1-4, KRT1, AP1B1, ATP5PB, VCAM1, H3-5, GNAI3, ATP5MF, SLC25A3, MAPK1, KRT2, YWHAH, TUBB3, MAP2K2, SLC25A11, HBD, DLAT, POTEE, MAPT, FGA, PCP4, RAB10, ALDH6A1, YWHAG, PDXK, LY6H, FGG, PPP3R1, PACSIN1, HNRNPH2, SLC25A4, GNG2, TUBA4B

Column: 40478_2022_1424_MOESM9_ESM.xlsx-Supplementary_Table_5-Unnamed_15
Genes (67): NDUFS5, PMP2, TMEM242, RPLP2, RPS28, TRAP1, INA, RPS8, YWHAH, TUBB8, RAB13, MOG, CNP, RAB30, ACTA2, TUBA1B, SYP, TUBB2B, PLP1, PPP3CB, ACOT7, PPP3CA, RDX, SH3BGRL, MOBP, VCAN, ACTR2, HNRNPK, KRT31, SLC25A22, RPL7, PURA, CRIP2, RACK1, RPL18A, COX5A, SFXN1, RPSA, GNA11, HAPLN2, NDUFA2, PGM1, QDPR, MT2A, SRSF3, CKMT1A, NEFM, RAB3A, GLOD5, CYRIB, NEFL, UBA52, VAMP2, ATP6V1C1, TAGLN3, PPIAL4A, YWHAG, ANXA5, SYNGR1, GNG7, KRT83, ARHGDIA, APP, ANXA2, UBA1, RPS12, RPLP1

Column: 40478_2022_Article_1424.nxml--ID
Caption: 1.5 fold in early PD vs control were associated with mitochondria (human MitoCarta 2.0 [**4**)  Mitochondrial proteins that show altered expressionACO1ACO2AIFM1ATP5F1AATP5F1BATP5F1CATP5F1DATP5MEATP5MFATP5MGATP5PBATP5PDATP5PFATP5POATPAF2CATCOX4I1COX5ACOX5BCOX6A1COX6B1COX7A2COX7CCYB5R3CYC1CYCSFIS1GPD2GPX4GSRHSD17B10HTRA2MAOAMAOBMAP2K4MAPK9MT-ATP6MT-CO1MT-CO2MT-ND4NDUFA10NDUFA11NDUFA12NDUFA13NDUFA2NDUFA3NDUFA4NDUFA5NDUFA6NDUFA7NDUFA8NDUFA9NDUFB10NDUFB11NDUFB3NDUFB4NDUFB6NDUFB7NDUFB9NDUFS1NDUFS2NDUFS3NDUFS4NDUFS5NDUFS6NDUFS7NDUFS8NDUFV1NDUFV2OGDHPARK7PDHA1PRDX3PRDX5RHOT2SDHASDHBSNCASOD2TXN2UQCRBUQCRC1UQCRC2UQCRFS1UQCRHUQCRQVDAC1VDAC2VDAC3
Genes (89): NDUFA2, NDUFA10, NDUFS7, SOD2, CAT, UQCRFS1, HTRA2, NDUFV1, MAOA, NDUFS8, CYB5R3, ATPAF2, MAPK9, ATP5ME, MT-CO1, NDUFA12, UQCRC1, TXN2, ATP5PD, NDUFA8, NDUFB4, MAOB, ATP5F1A, NDUFA9, NDUFS1, OGDH, ATP5F1D, MT-ND4, ATP5PO, NDUFB9, UQCRQ, SDHB, GPD2, ATP5F1B, PRDX3, PRDX5, CYCS, RHOT2, MAP2K4, FIS1, COX7C, NDUFB6, VDAC1, ACO2, NDUFS2, UQCRH, SDHA, MT-CO2, NDUFA3, ATP5PB, SNCA, NDUFA13, COX6A1, NDUFS5, VDAC3, GSR, PARK7, COX5B, MT-ATP6, PDHA1, NDUFB11, NDUFV2, NDUFA5, NDUFB3, UQCRC2, NDUFS4, COXFA4, VDAC2, COX5A, AIFM1, ATP5MG, ACO1, ATP5F1C, NDUFA11, COX7A2, COX6B1, NDUFS3, NDUFB7, COX4I1, NDUFA7, UQCRB, NDUFS6, HSD17B10, ATP5PF, CYC1, NDUFA6, GPX4, ATP5MF, NDUFB10
